Paper: PMC6126007
Gene lists read by software from the paper's tables and supplementary files (Rummagene). Names were converted to human gene symbols, whatever the organism studied; row order is not kept.

Column: 12935_2018_Article_618.nxml--Symbol
Caption: important modules in the network. For more confidence, the edges with weight lower than 0.**4**  The 10 hub genes with highest betweennessCDK2TSPOEIF4ESERPINA1HSPA1ASMAD1ACTR3HIF1AHRASGNL3L
Genes (7): SERPINA1, HIF1A, HRAS, SMAD1, EIF4E, TSPO, HSPA1A
